Paper: PMC11000186
Gene lists read by software from the paper's tables and supplementary files (Rummagene). Names were converted to human gene symbols, whatever the organism studied; row order is not kept.

Column: mmc1.pdf-6-Activation
Genes (20): CCL15, CCL17, CCL18, CCL2, CCL5, CCL7, CD40LG, CXCL1, CXCL12, CXCL14, CXCL5, CXCL8, EGF, HGF, IGF1, PF4, PPBP, SELP, TPO, VEGFA
